Paper: PMC13576470
Source: Rummagene, which extracts columns of genes from supplementary tables. Genes are given as human symbols even where the study used another organism, and not in the table's order.

Column: v1.xml-Table_1-Proteins
Genes (5): AIM2, ATRX, DAXX, IFI16, PML
